Source: Rummagene, which extracts columns of genes from supplementary tables. Genes are given as human symbols even where the study used another organism, and not in the table's order.

Genes (55): ALK, AMER1, ANKRD11, APC, APCDD1, AURKA, BLM, CASP8, CCND1, CD274, CDKN1B, CENPA, CREBBP, DNMT3A, EED, EIF4E, EP300, ERRFI1, FANCL, FGF23, FGFR4, FOXP1, FYN, GRIN2A, H3C3, HOXB13, IGF1R, INPP4A, JAK2, JUN, KMT2D, LZTR1, MDC1, MDM2, MSH2, NF1, NSD1, PAK5, PDCD1, PIK3CB, PNRC1, PPP2R1A, PTK2, RAD50, RET, RIT1, ROS1, SH2B3, SMAD2, SRC, TACC3, TGFBR2, TRAF7, U2AF1, XIAP
Column: sj-docx-1-tam-10.1177_17588359261470681.docx-0-312_gene_with_whole_exons

Genes (54): AR, ARFRP1, ARID5B, AURKB, BRAF, CD79A, CDKN1C, CHD2, CRBN, CRKL, DOT1L, EGFL7, ELOC, EPHA3, ESR1, FAT1, FGF6, FH, FUBP1, GABRA6, GSK3B, H3C4, HSD3B1, IGF2, INSR, JAK3, KRAS, MALT1, MDM4, MED12, MSH3, MST1, NF2, NTHL1, PARP2, PDCD1LG2, PIK3CG, POM121L12, PPM1D, PPP2R2A, PTPRS, RAD51, ROS1, RPA1, RPTOR, SLIT2, SMAD3, SRSF2, TENT5C, TET1, TNFAIP3, TRRAP, VEGFA, XRCC3
Column: sj-docx-1-tam-10.1177_17588359261470681.docx-0-312_gene_with_whole_exons_1

Genes (54): ARAF, ASXL2, AXIN1, BACH1, BCR, BRCA1, CD79B, CDKN2A, CHD4, CRLF2, CTLA4, EGFR, EIF1AX, EPCAM, EPHA5, EZH2, FANCF, FAT3, FGF7, FLCN, GALNT12, GATA6, GSTM1, H3C6, ICOSLG, IKBKE, IRF2, KDM5A, LATS1, MAP3K14, MEF2B, MET, MSH6, MST1R, NFE2L2, NTRK1, PARP3, PDK1, PIK3R1, PRDM1, PRKCI, PTPRT, RAD51B, RUNX1, RYBP, SMAD4, SMARCD1, SOCS1, STAG2, TGFBR1, TNFRSF14, VHL, YAP1, YES1
Column: sj-docx-1-tam-10.1177_17588359261470681.docx-0-312_gene_with_whole_exons_2

Genes (54): ABRAXAS1, ARID1A, ATF1, AXL, BBC3, BRCA2, CDC73, CDKN2B, CHUK, CSF1R, CTNNA1, EIF4A2, EMSY, EPHA2, EPHA7, EWSR1, FBXW7, FLT1, FOXA1, FOXL2, GATA1, GSTT1, H3C8, HDAC1, ID3, IKZF1, KAT6A, KDM5C, LMO1, MAPK1, MEN1, MTOR, NCOR1, NFKBIA, NTRK1, NTRK2, PARP4, PDPK1, PIK3R2, PRKAR1A, PRSS8, QKI, RAD51C, SDHA, SDHAF2, SMARCA4, SOX2, STAT3, STAT5A, TIPARP, TNFSF11, WRN, ZBTB2, ZFHX3
Column: sj-docx-1-tam-10.1177_17588359261470681.docx-0-312_gene_with_whole_exons_3

Genes (53): ARID1B, AXIN2, BAP1, BCL10, BRD4, CDH1, CDKN2C, CSF3R, CTCF, CXCR4, EPHB1, ERCC2, ERCC3, FANCA, FGF19, FLT3, GATA2, GATA4, GREM1, H3-3A, H3C10, HDAC2, IFNGR1, IL7R, KDM6A, KEL, LRP1B, MET, MGA, MUTYH, NEB, NKX2-1, NRG1, NTRK2, NTRK3, PGR, PHOX2B, PLCG2, PRKDC, PRKN, RAB35, RAD51D, RASA1, SDHB, SH2D1A, SMARCB1, STAT5B, STK40, TMEM127, TOP1, WT1, ZNF217, ZRSR2
Column: sj-docx-1-tam-10.1177_17588359261470681.docx-0-312_gene_with_whole_exons_4

Genes (54): ABL1, ABL2, ARID2, B2M, BARD1, BCL2L11, BRIP1, CDK12, CEBPA, CTNNB1, CUL4A, CYP17A1, ERBB2, ERCC4, EWSR1, FANCC, FGF3, FLT4, GATA3, GID4, H3-5, H3C11, HDAC4, HGF, IL10, INHBA, KDR, LATS2, MAP2K1, MITF, MYC, MYOD1, NOTCH1, NOTCH4, NTRK3, NUP93, PAX5, PIK3C2B, PIK3C2G, PMS1, PTCH1, RAD21, RAD52, RECQL4, SDHC, SHQ1, SMO, STK11, TAF1, TMPRSS2, TOP2A, TP53, XPO1, ZNF703
Column: sj-docx-1-tam-10.1177_17588359261470681.docx-0-312_gene_with_whole_exons_5

Genes (53): ACVR1, AKT1, ASXL1, BCL2, BCL2L2, BCORL1, BTK, CDK4, CHD1, CUL3, CUL4B, DCUN1D1, ERBB3, ERBB4, ERCC5, FANCD2, FCGR2B, FGF4, GLI1, GNA13, H1-2, H3C12, H3C7, HNF1A, INHA, INPP4B, KEAP1, MAGI2, MAP2K2, MLH1, MYCL, NCOA3, NOTCH2, NR4A3, PALB2, PBRM1, PIK3C3, PIK3CD, PMS2, PTEN, RAD54L, RANBP2, RBM10, RHOA, SDHD, SOX10, SOX9, SUFU, TCF3, TP63, VEGFB, XRCC2, ZNRF3
Column: sj-docx-1-tam-10.1177_17588359261470681.docx-0-312_gene_with_whole_exons_6

Genes (53): ACVR1B, AKT2, ATM, BCL2L1, BCR, BTG1, CARD11, CCND2, CDK6, CHEK1, CYLD, DAXX, DIS3, ERBB4, FANCE, FANCM, FGF12, FGFR1, FGFR2, GNA11, GPS2, H2BC5, H3C13, HLA-A, HNF1B, HRAS, IRF4, KIT, KLF4, MAP2K4, MAP3K13, MLH3, MYCN, NEGR1, NOTCH3, NRG1, PDGFRA, PIK3R3, PIM1, POLD1, PTPN11, RAF1, REL, RET, RPS6KA4, SETD2, SNCAIP, SOX17, SPEN, SYK, TCF7L2, TSC1, VEGFC
Column: sj-docx-1-tam-10.1177_17588359261470681.docx-0-312_gene_with_whole_exons_7

Genes (52): ADGRA2, AKT3, ATR, BCL6, BIRC3, CALR, CBFB, CCND3, CDK8, CHEK2, COP1, DDR2, DNAJB1, DNMT1, ERCC1, FANCG, FAS, FGF14, FGFR2, FGFR3, GNAQ, H3-3B, H3-4, H3C1, HSP90AA1, IDH1, IRS2, KLHL6, KMT2A, MAP3K1, MAPK3, MPL, MYD88, NKX3-1, NPM1, PAK1, PDGFRB, PLK2, POLE, PPP6C, PTPRD, RARA, RICTOR, RPS6KB2, SF3B1, SPOP, STAT4, TBX3, TERT, TMPRSS2, TSC2, VTCN1
Column: sj-docx-1-tam-10.1177_17588359261470681.docx-0-312_gene_with_whole_exons_8

Genes (52): ALK, ALOX12B, ATRX, BCOR, BMPR1A, CBL, CCN6, CCNE1, CD276, CDKN1A, CIC, DICER1, DNMT3B, E2F3, ERG, FANCI, FGF10, FGFR3, FGFR4, FOXO1, FRS2, GNAS, GRM3, H3C14, H3C2, IDH2, IGF1, IRS1, JAK1, KMT2C, LYN, MAX, MCL1, MRE11, NBN, NRAS, PAK3, PARP1, PIK3CA, PMAIP1, PREX2, RAC1, RB1, RHEB, RNF43, RUNX1T1, SLX4, SPTA1, SUZ12, TET2, TRAF2, TSHR
Column: sj-docx-1-tam-10.1177_17588359261470681.docx-0-312_gene_with_whole_exons_9

Genes (25): ARID1A, ATM, BRCA2, CCND1, CDH1, CDKN2A, FGF19, FGF3, FGF4, GNAS, GRIN2A, HGF, KMT2C, KMT2D, KRAS, LRP1B, MAP2K4, MET, PIK3CG, POLE, PTPRT, SMAD4, SPTA1, TGFBR2, TP53
Column: sj-docx-1-tam-10.1177_17588359261470681.docx-3-Gene

Paper: PMC13554674
